Paper: PMC4199327
Source: Rummagene, which extracts columns of genes from supplementary tables. Genes are given as human symbols even where the study used another organism, and not in the table's order.

Column: v1.xml-Table_2-Gene
Genes (26): CAMKK2, MYH1, LDB3, MEF2A, MYH6, MYOG, MYH7, VIM, MYH10, MEF2C, TEAD4, MYF5, MYOD1, MYH2, MYH3, MEF2B, MYF6, MYH4, MYH8, NCAM1, NFATC4, SIX1, MYH7B, CALML6, TNNT3, MYH13

Column: v1.xml-Table_3-Gene
Genes (8): VIM, MYH8, NCAM1, MYH3, MYH2, MYOG, TNNT3, MYH7
